Paper: PMC13418932
Source: Rummagene, which extracts columns of genes from supplementary tables. Genes are given as human symbols even where the study used another organism, and not in the table's order.

Column: v1.xml-Table_1-Gene
Genes (5): FADS1, OXER1, TMEM248, TRAF5, UGDH
